Paper: PMC9421043
Gene lists read by software from the paper's tables and supplementary files (Rummagene). Names were converted to human gene symbols, whatever the organism studied; row order is not kept.

Column: Table4.XLSX-Table_S4-Table_S4_Summary_of_717_DEGs_of_lactate_subtypes
Caption: Click here for additional data file
Genes (691): LRRC56, B3GNT5, RABAC1, TSPAN33, FBN1, AFF3, SLC4A8, TSPO, BCAS1, MPP2, SEMA3F, NHERF2, EFNA4, PTPRT, FUT8, PDLIM4, CDH3, CLDN5, CLSTN2, TBC1D9, MLPH, FSCN1, GABRP, DPP7, SLC49A3, PDCD5, MELK, ATP7B, PLK1, KIF13B, ANXA9, RPL35, LDHB, CHAD, FMOD, E2F3, NCAPD2, DUSP23, CELSR1, RRM2B, PTTG1, TBX3, AGR3, SPON1, CROT, LSM7, ORAI3, AMD1, MCM10, RARRES1, NHERF1, SLC44A4, TRIM2, TFF3, UBE2C, MISP, RALGPS2, HES4, IL6ST, METRN, MCM7, TMSB10, RIMS4, PNPLA4, CCDC170, ATP5F1D, PJA2, LRP8, TMEM238, EFCC1, RPS15, LYPD6B, STC2, TTC39A, CCDC71L, CFAP184, PIGQ, KCTD6, INPP4B, SULT1A1, CHI3L1, OSMR, DSCC1, NME3, REX1BD, UQCC3, PLAAT1, CPEB2, GASK1B, ERBB4, TCEAL3, TPRN, TRIM29, TRERF1, MPZL2, PRKX, CACNA1D, ENHO, TMEM160, YES1, FOXC1, CA12, BTG3, TNS2, EEF1A2, ZNF358, ADCY9, CACNA1H, MRTFB, SPDEF, PRR11, FZD9, ZFP36L2, STK32B, CBX2, TFPT, UGT8, GADD45G, KIAA0040, TTK, RPS28, MMP17, AR, GPR160, SLC22A5, EXO1, KIF14, TRIP6, TRPM4, RCOR2, BOP1, CCNG2, GXYLT2, ATOSA, PSAT1, MISP3, LRBA, MPP7, RAD54L, TOB1, NOXA1, DYNLRB2, SPR, BAIAP3, CCS, DPM3, ZNF587, CDCA2, INPP5J, SKP2, CISH, PCSK4, TGFB3, MEGF9, RETREG1, BIRC5, ITGB1, FAU, PSMG1, ARHGAP32, SSNA1, MID1, NXNL2, BAD, IVD, PRLR, HHAT, ITPR1, EBF4, SYTL4, IGFBP4, UQCRH, CCDC80, ENPP1, DEPDC1, BBLN, CLDN3, NFIB, RPH3AL, SLPI, CDC42EP1, ZNF524, SLC39A6, ORC1, MYO10, COTL1, MYO5C, MSN, TNFRSF21, SIGIRR, CRIP1, CMYA5, KAT6B, ZNF385A, FAAH, RAB27B, SLC7A8, PBX1, NCAPG, ROGDI, RAB30, TES, MAPT, USP1, PRR15, NRTN, TMSB15A, ARL4C, ARL9, PIERCE1, NCK2, IRAK1, IFRD1, DNAAF3, KIF23, RELL1, NUDT14, COPS9, RPL28, PARD6B, ROMO1, CCDC159, PSME4, KIF16B, HPDL, DLGAP5, RAB26, GAMT, CST9, IFT140, PAXX, UBE2S, CSTB, GADD45GIP1, SACK1D, COX6C, CDCA5, KCNJ11, KDM4B, AHNAK, NCOA7, YBX1, PLCH1, HMGA1, KIAA0232, ARID5B, NXN, ZSWIM5, PALM, SLC2A4RG, SEMA3C, TTC36, CENPW, TRIM3, MCM4, EEIG1, FAM241A, MTHFD1L, COMTD1, NKAIN1, KLHDC9, TMEM205, BCAM, SFRP1, LBR, CENPF, BCL2, OSBPL8, HSPB8, MYB, MCRIP2, PXDC1, CHCHD5, ZNF688, OXLD1, HAGH, BUB1, EVA1B, ZNHIT2, SMCO4, EDF1, FLYWCH2, FOXM1, CDC20, CTSV, ACBD4, RHOB, SMOX, CDT1, MARVELD2, REPS2, ATP8B1, ATL2, SOD3, HEXIM1, MELTF, SH3GLB2, FSIP1, MED13L, DNALI1, ALKBH7, PLAC9, SYT17, BHLHE40, NDUFB7, FBP1, RET, MCCC2, PIMREG, GLI3, NBEA, TAF4B, CCDC125, GHDC, DACH1, CCND1, ZNF91, SSH3, SLC7A5, PANK3, SLC67A1, DEGS2, TCF7L2, SYBU, CCNA2, VGLL1, SLC40A1, ZBTB42, PNPLA2, HSD17B8, SMIM22, CDCA7, AMFR, DSC2, AKR1E2, CST3, CENPX, SPOPL, RBMS1, ELP2, SPATA20, PLEKHF2, NFIL3, HCAR1, MICOS13, UBALD2, ZNF703, INAFM1, PDE7A, CCDC106, CDCA3, RBM47, DNPH1, SLC7A2, NAT1, METTL26, PLOD1, JOSD2, GTSE1, PROM1, PPP1R14C, ATP6V1C2, STIL, DEK, SLX9, MRAS, ANLN, MSI2, GLIPR2, C17orf58, HORMAD1, ZNF770, CCDC74A, ASH1L, SLC43A3, WNT5A, MAP3K21, CDC25A, WWP1, NECAB3, SPEF1, MFAP3, KCTD3, CYB5D2, PPP1R35, CDK2AP1, GLS, FAM174A, HID1, ASPM, CPEB4, EXOC6, HSPB1, CENPA, JUND, SYTL2, PFDN2, SLC19A2, SLC25A37, SRARP, KIFC1, HDAC11, SLC16A6, CERS4, CDC45, LONRF2, PTGER3, HPX, MAGED2, DCXR, VCAN, RUNDC1, RAMP1, PLCD4, CHST15, SIDT1, GPD1L, BCL11A, LPIN1, SKA1, MIF, GAPDH, CHAC1, CEP55, FMNL2, TLE1, CACFD1, SRPK1, C5AR2, TTLL4, NTN4, RASSF7, SH2D2A, HACD3, NUDT12, ZNF462, TMUB1, OMD, PDIA6, ENO1, RARA, LRG1, KRT16, TP53INP1, ABLIM3, KRT7, NDUFS6, CTPS1, KCNK5, TLE3, CALU, ABTB2, MRPL55, PRDX5, ARSG, NUDT16L1, AURKB, KRT18, CD82, EN1, STARD10, ORC6, TIMM13, GAL, NINJ1, RGMA, TMEM144, CMBL, TSPAN15, HJURP, GPC4, AFF4, RSU1, ANTKMT, P4HTM, REEP5, PCP2, CCNB2, WWTR1, TCEAL1, ABAT, VAV3, AGR2, CCNE1, LRIG1, PFKP, LRRC17, RMND1, CHODL, MZT2A, ITGAV, TMBIM6, MYBL2, TMEM123, KLHL11, PPP1R14B, FKBP8, TMEM25, TSPAN1, MINDY1, A2ML1, ACOT4, PREX1, HRAS, GALNT10, RNF208, ECE2, CXXC5, DNAJC12, TPX2, ANAPC11, FAM234B, EVL, GPM6B, RAP2A, CCDC124, ADAMTS15, NDUFA11, ARFGEF1, ATP11B, ANKRD30A, ZNF467, IMPA2, G6PC3, LRRC46, CDC42EP5, PHPT1, TMC4, SLC16A1, RAD21, KCNJ3, TTC6, PELI1, RAB11FIP3, JRKL, PEX11G, KCNN4, HAPLN3, NECTIN2, PTK7, RPL13, LMO4, PHGDH, NDC80, RBM38, KIF12, CSRP2, FOXA1, ZNF552, STMN1, NPDC1, NPNT, TFF1, TUBB6, RSPH1, NRIP1, MZT2B, HOMER3, CT83, MRPL12, CERS6, CYB5R1, PRRT3, CCDC85B, SEMA3B, KCNK15, ZBED6, NXPH3, MACIR, RAMP2, DCN, ODC1, IRS1, FAM174B, ABRACL, RCAN1, PGR, AKR7A3, AGO2, RNF145, SCAND1, PADI2, EPS8L1, USP34, NOSTRIN, ELOB, CYBRD1, AFF1, SUSD3, FRS2, ACER2, RAD51AP1, WNT6, FKBP2, LAMTOR4, SALL2, UBXN10, CDYL2, RAB17, CACNA2D2, NT5DC2, TPSG1, OCEL1, WNK4, ACADSB, GPT2, BCAS4, CEBPB, CKS1B, IDUA, KIF2C, ESR1, KCNE4, PDE4B, KIF20A, LIMA1, SCRN2, SUV39H2, YBX3, ZMYND10, GFRA1, SCUBE2, MKI67, PRKD3, CAPN8, MICALL1, DCPH1, ATAD3A, DENND4C, FAM174C, CYP2B6, TSPAN13, CDCA8, CDKN2A, RASEF, STMND1, SFT2D2, MRPL41, WFS1, LMX1B, CRACDL, PPDPF, PLEKHH3, CHST3, UGCG, RRP1, SMIM14, NAA38, GREB1, PNPO, MAML2, C9orf152, ROPN1, UBE2E3, FMO5, CHRD, THSD4, CCDC24, RGS11, BBOF1, SLC33A2, MAST4, EGFR, APBB2, PLIN5, FAM171A1, CIRBP, ALYREF, TRAPPC6A, CREB3L4, CPLX1, PHYHD1, LMNTD2, TCF7L1, ELOVL5, AURKAIP1, RABEP1, BUB1B, GSTP1, IGFALS, H2AJ, APH1B, GATA3, NDUFA13, MAP3K1, DRAP1, H2AX, RASAL1, REEP6, ST8SIA6, RERG

Column: Table6.XLSX-Table_S6-Table_S6_The_expression_of_57_chemokines_among_the_four_lactate_subtypes
Caption: Click here for additional data file
Genes (57): XCL1, CCR1, CXCL1, PF4, CCL7, CX3CL1, CCL21, CXCL6, CXCL12, CXCL8, PPBP, CCRL2, CXCR5, CCL4, CCR10, CCR2, CXCR2, CXCL9, CCR6, CXCL3, CCL25, CCL13, CCR7, XCR1, ACKR3, CCL19, CCR4, CXCL2, CCL28, CCL17, XCL2, CCL27, CCL5, CCR8, CCL3, CXCL5, CCL16, CCL20, CCR3, CXCR4, ACKR4, ACKR2, CCR5, CXCR1, CCL3L1, CXCL16, CXCL10, CXCR3, CXCR6, CCL11, CCL1, CCL22, CXCL13, CXCL11, CCR9, CCL2, CX3CR1

Column: Table5.XLSX-Table_S5-Table_S5_79_lactate_subtype_related_genes_related_to_RFS_time
Caption: Click here for additional data file
Genes (77): IGFALS, CHAC1, LMNTD2, TMEM160, AKR1E2, PCSK4, BHLHE40, LRIG1, RPL13, ARFGEF1, CCDC24, SCUBE2, CHI3L1, RPS15, TCF7L2, KRT7, JUND, FAU, TFF1, SYTL4, ACOT4, COPS9, BCL2, PTGER3, TRIP6, GREB1, CRIP1, EVA1B, SEMA3B, MZT2A, SUSD3, CISH, CACNA1H, IGFBP4, LAMTOR4, PPP1R35, MZT2B, ZMYND10, ZNF358, KCNJ11, PCP2, STC2, VAV3, KIAA0040, SLC19A2, SH2D2A, NUDT14, PDLIM4, SLC7A5, IL6ST, RPL28, TLE3, PTPRT, NDUFB7, CCDC106, RRM2B, ANAPC11, KDM4B, RPL35, NUDT16L1, ABAT, SPEF1, RSPH1, WNK4, HSD17B8, EVL, RPS28, PLIN5, TTC36, NXNL2, JRKL, ATP7B, LRG1, UGCG, CCDC74A, CHAD, DRAP1

Column: Table3.XLSX-Table_S3-Table_S3_Summary_of_204_recognized_lactate-related_genes
Caption: Click here for additional data file
Genes (203): COX6B1, COX20, PLA2G6, MRPL44, GAA, DNM1L, ISCA1, PIEZO1, LIPT2, UQCRB, NDUFS3, COX6A2, RHAG, MYC, HS6ST2, TANGO2, NDUFA2, NDUFA11, NDUFAF6, NDUFS4, ECHS1, MTO1, TIGAR, NDUFAF1, COX4I1, MDH2, SLC25A13, PLEC, KCNN4, GFM1, TWNK, PNPO, ATAD3A, AGK, CALR, NDUFS7, HPDL, SLC7A7, PC, CFH, COXFA4, ACAD9, MIPEP, COX8A, MRPL3, ACAT1, UQCC3, PYGL, GOT2, USB1, AIFM1, PET100, CARS2, NDUFB9, MRPS22, RRM2B, VPS13A, SLC25A4, NDUFA10, TXN2, FARS2, LIPT1, PER2, SDHA, NDUFA1, ATPAF2, COQ8A, PUS1, RB1, HMGCL, EARS2, C1QBP, TRMT5, RARS1, PNPLA2, SURF1, MRPS34, GTPBP3, COQ2, MPL, MRPL12, DLD, FASTKD2, SOD1, TMEM70, POLG, SPP1, ISCU, NDUFS8, NDUFAF2, PDHA1, LRPPRC, COX5A, IRAK1, FDX2, SLC25A26, MRPS28, LDHC, TRMU, MRPS16, NARS2, OCRL, CD46, CFI, TUFM, SLC4A1, TACO1, PNKD, BCS1L, TSFM, DNAJC19, LYST, TMEM126B, LDHA, SLC25A10, SYNJ1, GFM2, COX14, MVK, UQCRQ, RPS14, RARS2, MECP2, ACAT2, MTFMT, PDSS1, RMND1, TK2, STAT4, TIMM22, SLC25A42, NDUFS2, DGUOK, NDUFA9, FOXRED1, NDUFA13, PMPCB, YARS2, PET117, AARS2, CLPB, TRMT10C, PDP1, TARS2, COX10, NDUFAF3, MTRFR, NDUFA12, MRPS14, LIAS, HIBCH, COX15, PFKFB2, JAK2, SCO1, FBXL4, COQ4, NDUFB8, NDUFS1, FLI1, HIF1A, OGDH, NDUFAF5, HAGH, HBB, PDSS2, DARS2, SLC19A3, NAXE, PNPT1, LYRM7, TIMM50, GYS2, CHCHD10, HTRA2, ACTN3, PARK7, MRS2, SFXN4, PDHX, TP53, COQ9, HSD17B10, PNPLA8, ADAMTS13, WARS2, CHEK2, MICOS13, POLG2, TET2, SLC25A12, MPC1, UQCRC2, NDUFV1, CYC1, RNASEH1, NGLY1, LDHD, CA5A, NDUFV2, SLC25A3, SERAC1, LONP1
